Gene lists read by software from the paper's tables and supplementary files (Rummagene). Names were converted to human gene symbols, whatever the organism studied; row order is not kept.

Genes (5): CSF2, IL1A, IL1B, IL23A, IL6
Column: mgen-12-01826-s001.pdf-0-TNF

Genes (771): ABCD4, ABHD6, ABHD8, ABTB2, ACOX3, ACSF2, ACSL3, ACTL6A, ADAM15, ADK, ADPRM, AEBP1, AFAP1L1, AGPAT1, AGPS, AGTRAP, AHI1, AHNAK2, AIP, AJUBA, ALAD, ALG12, ALKBH6, ALMS1, AMZ1, ANK1, ANLN, ANTXR2, AOC2, AP3S2, APBA3, APBB1, APEH, APH1A, ARAF, ARF3, ARHGAP1, ARHGAP11A, ARHGAP30, ARHGEF16, ARHGEF39, ARHGEF5, ARSA, ASB8, ATG5, ATOSB, ATP2B1, ATR, ATXN10, AURKA, B3GNT5, BANP, BCL2L13, BCLAF3, BEND7, BIRC2, BMP2, BMS1, BPHL, BRCA2, BRF2, BTBD2, BZW1, C1QTNF1, C8orf33, CACHD1, CALD1, CAPN10, CARNMT1, CATSPER2, CAVIN1, CBR3, CCAR1, CCDC18, CCDC32, CCDC47, CCDC61, CCDC66, CCDC88A, CCDC91, CCN4, CD276, CD82, CD9, CD99L2, CDC27, CDC7, CDKL2, CELSR3, CENPC, CENPE, CENPF, CENPQ, CEP57, CETN2, CFAP410, CFL2, CHAMP1, CHD1, CHD1L, CHST11, CIAPIN1, CLBA1, CLDN1, CLEC11A, CLEC2B, CLGN, CLK3, CLN5, CLN6, CMTR1, CNKSR1, CNKSR2, CNOT2, CNOT8, CNST, CNTLN, COG4, COG6, COMMD4, COQ10B, CORO1B, COX18, CPLANE1, CPNE7, CPNE9, CPSF1, CPSF6, CREB5, CREM, CRLF1, CSDE1, CSE1L, CSF1, CSPG4, CSTPP1, CTC1, CTNNA1, CTR9, CTSC, CUL3, CXCR4, CYBB, DAP, DARS1, DBT, DCAF17, DCAKD, DCLRE1A, DCP1B, DDX21, DDX31, DDX46, DEDD2, DEF8, DEPDC7, DEXI, DGAT1, DGCR2, DHRS7B, DIAPH3, DIPK2A, DIS3, DLX3, DNAH7, DNAJC27, DNAJC28, DNTTIP2, DRAM2, DTX2, DTX3, DVL1, E2F6, E2F8, EAPP, EDEM2, EDEM3, EFEMP2, EGFL7, EGLN2, EHD4, EIF2A, EIF2S2, ELK3, EMB, EME1, ENOX2, EPS8L2, ERBIN, ERF, ERLIN2, ESCO1, ETS2, EVA1C, EXOC6, EXOC7, EXTL2, F11R, F8, FAHD2A, FAM107B, FAM171A1, FAM184A, FAM229B, FAM234A, FAM3C, FANCM, FAR1, FARP2, FBF1, FBXL6, FBXL8, FBXO11, FBXO25, FBXO5, FES, FGFR1, FKBP8, FLOT2, FNBP1L, FNTB, FOS, FPGS, FRS3, FXYD6, FZR1, GALM, GATA2, GCLC, GCLM, GFM1, GFUS, GGNBP2, GGPS1, GID8, GLB1L, GLE1, GLI4, GLMN, GLYCTK, GNAZ, GNG11, GNPDA2, GOLGA4, GOSR2, GPAA1, GPC2, GPR108, GPR35, GPR68, GPRC5C, GRIN2C, GRINA, GRK5, GRSF1, GSDMD, GSK3B, GSN, GTF3C3, HARBI1, HDAC2, HEATR6, HECTD2, HECW2, HEMK1, HENMT1, HERC4, HES1, HES4, HHAT, HIBCH, HINFP, HLA-DMA, HLA-DMB, HLA-DRA, HNRNPA3, HNRNPR, HSD11B1L, HSPA13, HTR1B, HTRA2, HUNK, IFI6, IGFBP6, IL4I1, INIP, INPP5K, INTS13, IP6K2, IPO8, IRF2, IRF2BPL, ITGB3, ITGB4, JADE2, JRK, KCND1, KCNK7, KDM4B, KDM5B, KDM5C, KHNYN, KIAA1191, KIF15, KIF22, KIF3A, KLC4, KLHL7, KLK10, KNL1, KTN1, LANCL3, LAPTM4A, LARGE1, LARP1B, LEPROT, LEPROTL1, LGALS3, LITAF, LMAN2L, LMF2, LMNA, LMNB1, LONP2, LPAR2, LRIF1, LRP5, LRP8, LRRC14, LRRC24, LRRC41, LRSAM1, LSM14A, LTBP1, LUC7L3, LY6G6C, LY75, LY96, LZTR1, MACROH2A2, MAF1, MAGED2, MAMLD1, MAN2C1, MANEA, MAP3K6, MAPK8, MAPK8IP2, MAPRE3, MARCKS, MARCKSL1, MARVELD2, MBOAT7, MCEE, MCIDAS, MCM6, MCUR1, MED26, MEIOC, MEMO1, METTL21A, METTL23, MFAP1, MFSD2A, MIB2, MICALL2, MINPP1, MIS18BP1, MKLN1, MKX, MMP11, MMP15, MNS1, MPHOSPH9, MPI, MRM1, MRS2, MSN, MT-ATP8, MT-CO3, MT-ND1, MT-ND5, MUS81, MYCBPAP, MYL6B, MYOZ1, NAA15, NAA35, NAP1L5, NARF, NBL1, NCAPD2, NCAPG, NCAPG2, NCAPH2, NCEH1, NCR3, NCR3LG1, NCSTN, NDC80, NDFIP1, NDNF, NDOR1, NDRG1, NECTIN4, NELFCD, NGRN, NHLRC2, NIBAN2, NIP7, NIPSNAP3A, NLGN3, NLRX1, NMNAT3, NOD1, NOPCHAP1, NPRL3, NR1H2, NRBP1, NSMAF, NUDT16, NUDT18, NUP210L, NXT2, OBSL1, OPLAH, OSBPL8, OSR2, OXCT1, OXSM, P2RX7, PAK2, PALS2, PANK4, PAPSS2, PARP11, PARP8, PARPBP, PARVB, PARVG, PC, PCDH1, PCDHGB4, PCED1B, PCID2, PDE3B, PDE4D, PDE7B, PDIK1L, PDLIM4, PEF1, PELI2, PEX10, PEX11G, PEX14, PGBD2, PGS1, PHF24, PHKG1, PI4K2A, PI4K2B, PIAS2, PICK1, PIGL, PIGS, PIP4P1, PKIG, PKMYT1, PKNOX2, PLCD3, PLEKHA4, PLEKHF1, PLEKHG3, PLIN2, PLOD2, PML, POC1B, POFUT3, POLN, POLQ, PPCDC, PPFIBP1, PPM1J, PPP4R2, PPP4R3A, PPTC7, PPWD1, PRELID3B, PREX1, PRICKLE3, PRKCH, PRKCI, PRKRA, PRMT7, PRPF38A, PRPSAP1, PRRG2, PRXL2B, PSD, PSKH1, PSMD12, PSMF1, PSRC1, PTAFR, PTGES, PTGR3, PTOV1, PTPN12, PTPN7, PTPRE, PTPRH, PUF60, PURB, PWWP3A, PYCR3, QPRT, QSOX1, QTMAN, RAB11B, RAB15, RAB1A, RACGAP1, RAD51B, RAD51C, RALGDS, RAP1A, RAPGEF3, RASA1, RBAK, RBBP6, RBBP8, RBM23, RDX, RECQL4, RECQL5, REEP6, RETREG2, RFK, RFT1, RGS12, RIC8B, RMI1, RNF122, RNF138, RNF2, RNF217, RNH1, RNPEP, RPS6KA1, RPUSD3, RRM2, RSRC2, RTEL1, RUFY3, RUNX1T1, SACK1H, SARAF, SARS2, SASH1, SCAMP2, SCAMP4, SCFD1, SCLT1, SCRIB, SCT, SEC63, SEMA3F, SEPTIN6, SEPTIN9, SERINC2, SESTD1, SH2D3A, SHCBP1, SHF, SHISA5, SHOC2, SIAE, SIRT1, SLC12A9, SLC16A10, SLC24A3, SLC25A10, SLC25A28, SLC2A8, SLC33A2, SLC39A8, SLC44A2, SLC48A1, SLC50A1, SLC68A1, SLC7A11, SLC7A7, SLTM, SMAD6, SMARCA5, SMC4, SMG8, SNRNP48, SNX12, SNX17, SPHK1, SPIDR, SPINT1, SPRYD3, SPSB3, SRSF10, SRSF11, SRSF6, ST14, ST3GAL2, STAG1, STARD13, STAT6, STIL, STK11IP, STK39, STOM, STOML1, STRIP1, STT3B, STX3, SUCO, SULF2, SUPT3H, SUPT5H, SUSD6, SWSAP1, SYCE2, SZT2, TAB1, TAF1B, TBC1D10A, TBC1D17, TBC1D22A, TBC1D25, TBC1D9B, TCF25, TDG, TDP2, TELO2, TFEB, TFPI2, TGFBR2, THAP9, THTPA, TIGD2, TIGD7, TINF2, TIPRL, TJAP1, TJP3, TKFC, TLE3, TLN2, TM2D3, TM4SF1, TMC6, TMCO4, TMCO6, TMEM123, TMEM135, TMEM141, TMEM161A, TMEM168, TMEM175, TMEM187, TMEM205, TMEM209, TMEM236, TMEM33, TMEM38B, TMEM86A, TMEM9, TMUB2, TNFRSF21, TOMM40L, TOPORS, TPPP, TRAIP, TRAPPC13, TRAPPC9, TRIM11, TRIM14, TRIM21, TRIM36, TRIM52, TRMT1L, TSEN34, TSNARE1, TSNAX, TSPAN9, TST, TTC5, TTK, TTYH2, TUBGCP6, TULP3, TWF1, TWIST2, TYRO3, TYSND1, U2AF1L4, UBA2, UBAP1, UBE2E2, UBE2K, UBE2L6, UBE2Q2, UBTD1, UBXN6, UQCC1, USF1, USO1, USP1, USP12, USP14, USP20, USP4, USP40, USP48, UTP15, UTP20, VAC14, VIPAS39, VPS16, VPS33B, VPS37C, VPS51, VPS54, WAC, WDHD1, WDPCP, WDR11, WDR13, WDR33, WDR45, WDR73, WFDC3, WIPI2, WRN, XBP1, XRCC1, YES1, YIPF3, YME1L1, ZBED5, ZBTB35, ZBTB48, ZBTB7C, ZC3H7B, ZCCHC4, ZDHHC12, ZDHHC21, ZFP36, ZFTRAF1, ZFYVE19, ZMYM1, ZMYND11, ZNF202, ZNF219, ZNF250, ZNF358, ZNF382, ZNF570, ZNF575, ZNF691, ZNF703, ZNF839, ZNF850, ZSCAN2, ZSWIM3
Column: mgen-12-01826-s016.xlsx-TableS11-EXTERNAL_GENE_NAME_BOMAC

Genes (769): ABCD4, ABHD6, ABHD8, ABTB2, ACOX3, ACSF2, ACSL3, ACTL6A, ADAM15, ADK, ADPRM, AEBP1, AFAP1L1, AGPAT1, AGPS, AGTRAP, AHI1, AHNAK2, AIP, AJUBA, ALAD, ALG12, ALKBH6, ALMS1, AMZ1, ANK1, ANLN, ANTXR2, AOC2, AP3S2, APBA3, APBB1, APEH, APH1A, ARAF, ARF3, ARHGAP1, ARHGAP11A, ARHGAP30, ARHGEF16, ARHGEF39, ARHGEF5, ARSA, ASB8, ATG5, ATOSB, ATP2B1, ATR, ATXN10, AURKA, B3GNT5, BANP, BCL2L13, BCLAF3, BEND7, BIRC2, BMP2, BMS1, BPHL, BRCA2, BRF2, BTBD2, BZW1, C1QTNF1, C8orf33, C8orf82, CACHD1, CALD1, CAPN10, CARNMT1, CATSPER2, CAVIN1, CBR3, CCAR1, CCDC18, CCDC32, CCDC47, CCDC61, CCDC66, CCDC88A, CCDC91, CCN4, CD276, CD82, CD9, CD99L2, CDC27, CDC7, CDKL2, CELSR3, CENPC, CENPE, CENPF, CENPQ, CEP57, CETN2, CFAP410, CFL2, CHAMP1, CHD1, CHD1L, CHST11, CIAPIN1, CLBA1, CLDN1, CLEC11A, CLEC2B, CLGN, CLK3, CLN5, CLN6, CMTR1, CNKSR1, CNKSR2, CNOT2, CNOT8, CNST, CNTLN, COG4, COG6, COMMD4, COQ10B, CORO1B, COX18, CPLANE1, CPNE7, CPNE9, CPSF1, CPSF6, CREB5, CREM, CRLF1, CSDE1, CSE1L, CSF1, CSPG4, CSTPP1, CTC1, CTNNA1, CTR9, CTSC, CUL3, CXCR4, CYBB, DAP, DARS1, DBT, DCAF17, DCAKD, DCLRE1A, DCP1B, DDX21, DDX31, DDX46, DEDD2, DEF8, DEPDC7, DEXI, DGAT1, DGCR2, DHRS7B, DIAPH3, DIPK2A, DIS3, DLX3, DNAH7, DNAJC27, DNAJC28, DNTTIP2, DRAM2, DTX2, DTX3, DVL1, E2F6, E2F8, EAPP, EDEM2, EDEM3, EFEMP2, EGFL7, EGLN2, EHD4, EIF2A, EIF2S2, ELK3, EMB, EME1, ENOX2, EPS8L2, ERBIN, ERF, ERLIN2, ESCO1, ETS2, EVA1C, EXOC6, EXOC7, EXTL2, F11R, F8, FAHD2A, FAM107B, FAM171A1, FAM184A, FAM229B, FAM234A, FAM3C, FANCM, FAR1, FARP2, FBF1, FBXL6, FBXL8, FBXO11, FBXO25, FBXO5, FES, FGFR1, FKBP8, FLOT2, FNBP1L, FNTB, FOS, FPGS, FRS3, FXYD6, FZR1, GALM, GATA2, GCLC, GCLM, GFM1, GFUS, GGNBP2, GGPS1, GID8, GLB1L, GLE1, GLI4, GLMN, GLYCTK, GNAZ, GNG11, GNPDA2, GOLGA4, GOSR2, GPAA1, GPC2, GPR108, GPR35, GPR68, GPRC5C, GRIN2C, GRINA, GRK5, GRSF1, GSDMD, GSK3B, GSN, GTF3C3, HARBI1, HDAC2, HEATR6, HECTD2, HECW2, HEMK1, HENMT1, HERC4, HES1, HES4, HHAT, HIBCH, HINFP, HLA-DMA, HLA-DMB, HLA-DRA, HNRNPA3, HNRNPR, HSD11B1L, HSPA13, HTR1B, HTRA2, HUNK, IFI6, IGFBP6, IL4I1, INIP, INPP5K, INTS13, IP6K2, IPO8, IRF2, IRF2BPL, ITGB3, ITGB4, JADE2, JRK, KCND1, KCNK7, KDM4B, KDM5B, KDM5C, KHNYN, KIAA1191, KIF15, KIF22, KIF3A, KLC4, KLHL7, KLK10, KNL1, KTN1, LANCL3, LAPTM4A, LARGE1, LARP1B, LEPROT, LEPROTL1, LGALS3, LITAF, LMAN2L, LMF2, LMNA, LMNB1, LONP2, LPAR2, LRIF1, LRP5, LRP8, LRRC14, LRRC24, LRRC41, LRSAM1, LSM14A, LTAP1, LTB, LTBP1, LUC7L3, LY6G6C, LY75, LY96, LZTR1, MACROH2A2, MAF1, MAGED2, MAMLD1, MAN2C1, MANEA, MAP3K6, MAPK8, MAPK8IP2, MAPRE3, MARCKS, MARCKSL1, MARVELD2, MBOAT7, MCEE, MCIDAS, MCM6, MCUR1, MED26, MEIOC, MEMO1, METTL21A, METTL23, MFAP1, MFSD2A, MIB2, MICALL2, MINPP1, MIS18BP1, MKLN1, MKX, MMP11, MMP15, MNS1, MPHOSPH9, MPI, MRM1, MRS2, MSN, MUS81, MYCBPAP, MYL6B, MYOZ1, NAA15, NAA35, NAP1L5, NARF, NCAPD2, NCAPG, NCAPG2, NCAPH2, NCEH1, NCR3LG1, NCSTN, NDC80, NDFIP1, NDNF, NDOR1, NDRG1, NECTIN4, NELFCD, NGRN, NHLRC2, NIBAN2, NIP7, NIPSNAP3A, NLGN3, NLRX1, NMNAT3, NOD1, NOPCHAP1, NPRL3, NR1H2, NRBP1, NSMAF, NUDT16, NUDT18, NUP210L, NXT2, OBSL1, OPLAH, OSBPL8, OSR2, OXCT1, OXSM, P2RX7, PAK2, PALS2, PANK4, PAPSS2, PARP11, PARP8, PARPBP, PARVB, PARVG, PC, PCDH1, PCDHGB4, PCED1B, PCID2, PDE3B, PDE4D, PDE7B, PDIK1L, PDLIM4, PEF1, PELI2, PEX10, PEX11G, PEX14, PGBD2, PGS1, PHF24, PHKG1, PI4K2A, PI4K2B, PIAS2, PICK1, PIGL, PIGS, PIP4P1, PKIG, PKMYT1, PKNOX2, PLCD3, PLEKHA4, PLEKHF1, PLEKHG3, PLIN2, PLOD2, PML, POFUT3, POLN, POLQ, PPCDC, PPFIBP1, PPM1J, PPP4R2, PPP4R3A, PPTC7, PPWD1, PRELID3B, PREX1, PRICKLE3, PRKCH, PRKCI, PRKRA, PRMT7, PRPF38A, PRPSAP1, PRRG2, PRXL2B, PSD, PSKH1, PSMD12, PSMF1, PSRC1, PTAFR, PTGES, PTGR3, PTOV1, PTPN12, PTPN7, PTPRE, PTPRH, PUF60, PURB, PWWP3A, PYCR3, QPRT, QSOX1, QTMAN, RAB11B, RAB15, RAB1A, RACGAP1, RAD51B, RAD51C, RALGDS, RAP1A, RAPGEF3, RASA1, RBAK, RBBP6, RBBP8, RBM23, RDX, RECQL4, RECQL5, REEP6, RETREG2, RFK, RFT1, RGS12, RIC8B, RMI1, RNF122, RNF138, RNF2, RNF217, RNH1, RNPEP, RPGR, RPS6KA1, RPUSD3, RRM2, RSRC2, RTEL1, RUFY3, RUNX1T1, SACK1H, SARAF, SARS2, SASH1, SCAMP2, SCAMP4, SCFD1, SCLT1, SCRIB, SCT, SEC63, SEMA3F, SEPTIN6, SEPTIN9, SERINC2, SESTD1, SH2D3A, SHCBP1, SHF, SHISA5, SHOC2, SIAE, SIRT1, SLC12A9, SLC16A10, SLC24A3, SLC25A10, SLC25A28, SLC2A8, SLC33A2, SLC39A8, SLC44A2, SLC48A1, SLC50A1, SLC68A1, SLC7A11, SLC7A7, SLTM, SMAD6, SMARCA5, SMC4, SMG8, SNRNP48, SNX12, SNX17, SP140, SPHK1, SPIDR, SPINT1, SPRYD3, SPSB3, SRSF10, SRSF11, SRSF6, ST14, ST3GAL2, STAG1, STARD13, STAT6, STIL, STK11IP, STK39, STOM, STOML1, STRIP1, STT3B, STX3, SUCO, SULF2, SUPT3H, SUPT5H, SUSD6, SWSAP1, SYCE2, SZT2, TAB1, TAF1B, TBC1D10A, TBC1D17, TBC1D22A, TBC1D25, TBC1D9B, TCF25, TDG, TDP2, TELO2, TFEB, TFPI2, TGFBR2, THAP9, THTPA, TIGD2, TIGD7, TINF2, TIPRL, TJAP1, TJP3, TKFC, TLE3, TLN2, TM2D3, TM4SF1, TMC6, TMCO4, TMCO6, TMEM123, TMEM135, TMEM141, TMEM161A, TMEM168, TMEM175, TMEM187, TMEM205, TMEM209, TMEM236, TMEM33, TMEM38B, TMEM86A, TMEM9, TMUB2, TNFRSF21, TOMM40L, TOPORS, TPPP, TRAIP, TRAPPC13, TRAPPC9, TRIM11, TRIM14, TRIM21, TRIM36, TRIM52, TRMT1L, TSEN34, TSNARE1, TSNAX, TSPAN9, TST, TTC5, TTK, TTYH2, TUBGCP6, TULP3, TWF1, TWIST2, TYRO3, TYSND1, U2AF1L4, UBA2, UBAP1, UBE2E2, UBE2K, UBE2L6, UBE2Q2, UBTD1, UBXN6, UQCC1, USF1, USO1, USP1, USP12, USP14, USP20, USP4, USP40, USP48, UTP15, UTP20, VAC14, VIPAS39, VPS16, VPS33B, VPS37C, VPS51, VPS54, WAC, WDHD1, WDPCP, WDR11, WDR13, WDR33, WDR45, WDR73, WFDC3, WIPI2, WRN, XBP1, XRCC1, YES1, YIPF3, YME1L1, ZBED5, ZBTB35, ZBTB48, ZBTB7C, ZC3H7B, ZCCHC4, ZDHHC12, ZDHHC21, ZFP36, ZFTRAF1, ZFYVE19, ZMYM1, ZMYND11, ZNF202, ZNF219, ZNF250, ZNF358, ZNF382, ZNF570, ZNF575, ZNF691, ZNF703, ZNF839, ZNF850, ZSCAN2, ZSWIM3
Column: mgen-12-01826-s016.xlsx-TableS11-ID_THP-1

Genes (775): ABCD4, ABHD6, ABHD8, ABTB2, ACOX3, ACSF2, ACSL3, ACTL6A, ADAM15, ADK, ADPRM, AEBP1, AFAP1L1, AGPAT1, AGPS, AGTRAP, AHI1, AHNAK2, AIP, AJUBA, ALAD, ALG12, ALKBH6, ALMS1, AMZ1, ANK1, ANLN, ANTXR2, AOC2, AP3S2, APBA3, APBB1, APEH, APH1A, ARAF, ARF3, ARHGAP1, ARHGAP11A, ARHGAP30, ARHGEF16, ARHGEF39, ARHGEF5, ARSA, ASB8, ATG5, ATOSB, ATP2B1, ATR, ATXN10, AURKA, B3GNT5, BANP, BCL2L13, BCLAF3, BEND7, BIRC2, BMP2, BMS1, BPHL, BRCA2, BRF2, BTBD2, BZW1, C1QTNF1, C8orf33, C8orf82, CACHD1, CALD1, CAPN10, CARNMT1, CATSPER2, CAVIN1, CBR3, CCAR1, CCDC18, CCDC32, CCDC47, CCDC61, CCDC66, CCDC88A, CCDC91, CCN4, CD276, CD82, CD9, CD99L2, CDC27, CDC7, CDKL2, CELSR3, CENPC, CENPE, CENPF, CENPQ, CEP57, CETN2, CFAP410, CFL2, CHAMP1, CHD1, CHD1L, CHST11, CIAPIN1, CLBA1, CLDN1, CLEC11A, CLEC2B, CLGN, CLK3, CLN5, CLN6, CMTR1, CNKSR1, CNKSR2, CNOT2, CNOT8, CNST, CNTLN, COG4, COG6, COMMD4, COQ10B, CORO1B, COX18, CPLANE1, CPNE7, CPNE9, CPSF1, CPSF6, CREB5, CREM, CRLF1, CSDE1, CSE1L, CSF1, CSPG4, CSTPP1, CTC1, CTNNA1, CTR9, CTSC, CUL3, CXCR4, CYBB, DAP, DARS1, DBT, DCAF17, DCAKD, DCLRE1A, DCP1B, DDX21, DDX31, DDX46, DEDD2, DEF8, DEPDC7, DEXI, DGAT1, DGCR2, DHRS7B, DIAPH3, DIPK2A, DIS3, DLX3, DNAH7, DNAJC27, DNAJC28, DNTTIP2, DRAM2, DTX2, DTX3, DVL1, E2F6, E2F8, EAPP, EDEM2, EDEM3, EFEMP2, EGFL7, EGLN2, EHD4, EIF2A, EIF2S2, ELK3, EMB, EME1, ENOX2, EPS8L2, ERBIN, ERF, ERLIN2, ESCO1, ETS2, EVA1C, EXOC6, EXOC7, EXTL2, F11R, F8, FAHD2A, FAM107B, FAM171A1, FAM184A, FAM229B, FAM234A, FAM3C, FANCM, FAR1, FARP2, FBF1, FBXL6, FBXL8, FBXO11, FBXO25, FBXO5, FES, FGFR1, FKBP8, FLOT2, FNBP1L, FNTB, FOS, FPGS, FRS3, FXYD6, FZR1, GALM, GATA2, GCLC, GCLM, GFM1, GFUS, GGNBP2, GGPS1, GID8, GLB1L, GLE1, GLI4, GLMN, GLYCTK, GNAZ, GNG11, GNPDA2, GOLGA4, GOSR2, GPAA1, GPC2, GPR108, GPR35, GPR68, GPRC5C, GRIN2C, GRINA, GRK5, GRSF1, GSDMD, GSK3B, GSN, GTF3C3, HARBI1, HDAC2, HEATR6, HECTD2, HECW2, HEMK1, HENMT1, HERC4, HES1, HES4, HHAT, HIBCH, HINFP, HLA-DMA, HLA-DMB, HLA-DRA, HNRNPA3, HNRNPR, HSD11B1L, HSPA13, HTR1B, HTRA2, HUNK, IFI6, IGFBP6, IL4I1, INIP, INPP5K, INTS13, IP6K2, IPO8, IRF2, IRF2BPL, ITGB3, ITGB4, JADE2, JRK, KCND1, KCNK7, KDM4B, KDM5B, KDM5C, KHNYN, KIAA1191, KIF15, KIF22, KIF3A, KLC4, KLHL7, KLK10, KNL1, KTN1, LANCL3, LAPTM4A, LARGE1, LARP1B, LEPROT, LEPROTL1, LGALS3, LITAF, LMAN2L, LMF2, LMNA, LMNB1, LONP2, LPAR2, LRIF1, LRP5, LRP8, LRRC14, LRRC24, LRRC41, LRSAM1, LSM14A, LTAP1, LTB, LTBP1, LUC7L3, LY6G6C, LY75, LY96, LZTR1, MACROH2A2, MAF1, MAGED2, MAMLD1, MAN2C1, MANEA, MAP3K6, MAPK8, MAPK8IP2, MAPRE3, MARCKS, MARCKSL1, MARVELD2, MBOAT7, MCEE, MCIDAS, MCM6, MCUR1, MED26, MEIOC, MEMO1, METTL21A, METTL23, MFAP1, MFSD2A, MIB2, MICALL2, MINPP1, MIS18BP1, MKLN1, MKX, MMP11, MMP15, MNS1, MPHOSPH9, MPI, MRM1, MRS2, MSN, MT-ATP8, MT-CO3, MT-ND1, MT-ND5, MUS81, MYCBPAP, MYL6B, MYOZ1, NAA15, NAA35, NAP1L5, NARF, NBL1, NCAPD2, NCAPG, NCAPG2, NCAPH2, NCEH1, NCR3LG1, NCSTN, NDC80, NDFIP1, NDNF, NDOR1, NDRG1, NECTIN4, NELFCD, NGRN, NHLRC2, NIBAN2, NIP7, NIPSNAP3A, NLGN3, NLRX1, NMNAT3, NOD1, NOPCHAP1, NPRL3, NR1H2, NRBP1, NSMAF, NUDT16, NUDT18, NUP210L, NXT2, OBSL1, OPLAH, OSBPL8, OSR2, OXCT1, OXSM, P2RX7, PAK2, PALS2, PANK4, PAPSS2, PARP11, PARP8, PARPBP, PARVB, PARVG, PC, PCDH1, PCDHGB4, PCED1B, PCID2, PDE3B, PDE4D, PDE7B, PDIK1L, PDLIM4, PEF1, PELI2, PEX10, PEX11G, PEX14, PGBD2, PGS1, PHF24, PHKG1, PI4K2A, PI4K2B, PIAS2, PICK1, PIGL, PIGS, PIP4P1, PKIG, PKMYT1, PKNOX2, PLCD3, PLEKHA4, PLEKHF1, PLEKHG3, PLIN2, PLOD2, PML, POC1B, POFUT3, POLN, POLQ, PPCDC, PPFIBP1, PPM1J, PPP4R2, PPP4R3A, PPTC7, PPWD1, PRELID3B, PREX1, PRICKLE3, PRKCH, PRKCI, PRKRA, PRMT7, PRPF38A, PRPSAP1, PRRG2, PRXL2B, PSD, PSKH1, PSMD12, PSMF1, PSRC1, PTAFR, PTGES, PTGR3, PTOV1, PTPN12, PTPN7, PTPRE, PTPRH, PUF60, PURB, PWWP3A, PYCR3, QPRT, QSOX1, QTMAN, RAB11B, RAB15, RAB1A, RACGAP1, RAD51B, RAD51C, RALGDS, RAP1A, RAPGEF3, RASA1, RBAK, RBBP6, RBBP8, RBM23, RDX, RECQL4, RECQL5, REEP6, RETREG2, RFK, RFT1, RGS12, RIC8B, RMI1, RNF122, RNF138, RNF2, RNF217, RNH1, RNPEP, RPGR, RPS6KA1, RPUSD3, RRM2, RSRC2, RTEL1, RUFY3, RUNX1T1, SACK1H, SARAF, SARS2, SASH1, SCAMP2, SCAMP4, SCFD1, SCLT1, SCRIB, SCT, SEC63, SEMA3F, SEPTIN6, SEPTIN9, SERINC2, SESTD1, SH2D3A, SHCBP1, SHF, SHISA5, SHOC2, SIAE, SIRT1, SLC12A9, SLC16A10, SLC24A3, SLC25A10, SLC25A28, SLC2A8, SLC33A2, SLC39A8, SLC44A2, SLC48A1, SLC50A1, SLC68A1, SLC7A11, SLC7A7, SLTM, SMAD6, SMARCA5, SMC4, SMG8, SNRNP48, SNX12, SNX17, SP140, SPHK1, SPIDR, SPINT1, SPRYD3, SPSB3, SRSF10, SRSF11, SRSF6, ST14, ST3GAL2, STAG1, STARD13, STAT6, STIL, STK11IP, STK39, STOM, STOML1, STRIP1, STT3B, STX3, SUCO, SULF2, SUPT3H, SUPT5H, SUSD6, SWSAP1, SYCE2, SZT2, TAB1, TAF1B, TBC1D10A, TBC1D17, TBC1D22A, TBC1D25, TBC1D9B, TCF25, TDG, TDP2, TELO2, TFEB, TFPI2, TGFBR2, THAP9, THTPA, TIGD2, TIGD7, TINF2, TIPRL, TJAP1, TJP3, TKFC, TLE3, TLN2, TM2D3, TM4SF1, TMC6, TMCO4, TMCO6, TMEM123, TMEM135, TMEM141, TMEM161A, TMEM168, TMEM175, TMEM187, TMEM205, TMEM209, TMEM236, TMEM33, TMEM38B, TMEM86A, TMEM9, TMUB2, TNFRSF21, TOMM40L, TOPORS, TPPP, TRAIP, TRAPPC13, TRAPPC9, TRIM11, TRIM14, TRIM21, TRIM36, TRIM52, TRMT1L, TSEN34, TSNARE1, TSNAX, TSPAN9, TST, TTC5, TTK, TTYH2, TUBGCP6, TULP3, TWF1, TWIST2, TYRO3, TYSND1, U2AF1L4, UBA2, UBAP1, UBE2E2, UBE2K, UBE2L6, UBE2Q2, UBTD1, UBXN6, UQCC1, USF1, USO1, USP1, USP12, USP14, USP20, USP4, USP40, USP48, UTP15, UTP20, VAC14, VIPAS39, VPS16, VPS33B, VPS37C, VPS51, VPS54, WAC, WDHD1, WDPCP, WDR11, WDR13, WDR33, WDR45, WDR73, WFDC3, WIPI2, WRN, XBP1, XRCC1, YES1, YIPF3, YME1L1, ZBED5, ZBTB35, ZBTB48, ZBTB7C, ZC3H7B, ZCCHC4, ZDHHC12, ZDHHC21, ZFP36, ZFTRAF1, ZFYVE19, ZMYM1, ZMYND11, ZNF202, ZNF219, ZNF250, ZNF358, ZNF382, ZNF570, ZNF575, ZNF691, ZNF703, ZNF839, ZNF850, ZSCAN2, ZSWIM3
Column: mgen-12-01826-s016.xlsx-TableS11-EXTERNAL_GENE_NAME_THP-1

Paper: PMC13600463 (part 1 of 4)
